Paper: PMC3554198
Gene lists read by software from the paper's tables and supplementary files (Rummagene). Names were converted to human gene symbols, whatever the organism studied; row order is not kept.

Column: dds476.nxml--Locus
Caption: We sought to replicate the findings of the four previous AD CNV studies (**1**)  CNVs overlapping previously reported loci in AD CNV studiesNumberHNRNPCL1NRXN1ERBB4ATXN1HLA-DPB1RELNIMMP2LCSMD115q11.2CHRFAM7A15q13.3 (CHRNA7)DOPEY2GSTT1
Genes (11): RELN, CSMD1, GSTT1, NRXN1, ATXN1, CHRFAM7A, IMMP2L, DOP1B, HLA-DPB1, HNRNPCL1, ERBB4
